Paper: PMC12731290
Gene lists read by software from the paper's tables and supplementary files (Rummagene). Names were converted to human gene symbols, whatever the organism studied; row order is not kept.

Column: mmc1.docx-0-Genes
Genes (8): ATP5ME, NTHL1, NME3, DTYMK, EXOSC6, GSTM3, RPL28, GAPDH

Column: mmc1.docx-1-Genes
Genes (36): COQ7, GGT1, NDUFA2, POLR2I, POLR2F, NDUFB7, NTHL1, RPL28, OGG1, NDUFS6, EXOSC6, RPL36, RPP21, RPL31, GSTM3, NME3, ATP5F1D, NDUFA13, RPS15, GGT5, ATP5MC1, NDUFS8, RPS28, NDUFS5, ATP5ME, LSM7, NDUFB9, RPS19, NME4, RPL38, RPLP2, NDUFA3, NDUFA10, LSM3, NDUFB10, DTYMK
